Gene lists read by software from the paper's tables and supplementary files (Rummagene). Names were converted to human gene symbols, whatever the organism studied; row order is not kept.

Genes (5): CXCL10, IL13, IL1RN, IL10, IL2
Column: main.nxml--Unnamed_0

Paper: PMC6830137
